Paper: PMC11711686
Gene lists read by software from the paper's tables and supplementary files (Rummagene). Names were converted to human gene symbols, whatever the organism studied; row order is not kept.

Column: gkae1308.nxml-Table_1-Protein
Genes (33): RPS23, RPL13A, RPL23A, RPSA, RPL17, RPL3, RPS2, RPL35, RPL23, RPS5, RPL26, RPL5, RPLP0, RPL12, RPL9, RPL11, RPS13, RPL10, RPS16, RPS3, RPS18, RPS9, RPS14, RPL27A, RPL8, RPS15A, RPS15, RPS20, RPS29, RPL10A, RPL4, RPL7, RPS11

Column: gkae1308.nxml-Table_2-Protein
Genes (32): RPS5, RPL12, RPS18, RPL23A, RPL11, RPL9, RPL27A, RPL4, RPS3, RPL8, RPS15, RPS2, RPS9, RPL26, RPS13, RPL13A, RPS11, RPS20, RPL35, RPL5, RPL17, RPL7, RPS15A, RPL23, RPLP0, RPSA, RPL10, RPL3, RPS14, RPS29, RPS16, RPS23
